Paper: PMC9988276
Gene lists read by software from the paper's tables and supplementary files (Rummagene). Names were converted to human gene symbols, whatever the organism studied; row order is not kept.

Column: hc9-7-e0046.nxml--Regultors
Caption: droplet buildup in NAFLD are caused by METTL3-mediated m6A alteration, which is dependent on YTHDF**1**  Multiple functions of m6A regulators in NAFLDFTOMETTL3METTL14YTHDC2YTHDF2YTHDF1IGF2BP2-2IGF2BP2
Genes (7): FTO, IGF2BP2, METTL14, METTL3, YTHDC2, YTHDF1, YTHDF2
